Gene lists read by software from the paper's tables and supplementary files (Rummagene). Names were converted to human gene symbols, whatever the organism studied; row order is not kept.

Genes (5): ATAD3A ETHE1 LARS2 LDHA SLC25A19
Column: 432_2024_5723_MOESM1_ESM.pdf-0-SLC13A5

Paper: PMC11021257
